Paper: PMC6955848
Source: Rummagene, which extracts columns of genes from supplementary tables. Genes are given as human symbols even where the study used another organism, and not in the table's order.

Column: microorganisms-07-00712.nxml--Carbon_No
Caption: of the differences between experimental and chemical shifts were calculated. The results are in **Table 2**  Differences between 13C NMR experimental chemical shifts and the calculated for the ωB97X-D/6-31G*-corrected model for compound 1ExperimentalC1C2C3C4C5C6C7C8C9C10C11rms
Genes (8): C12orf57 C2 C3 C4A C5 C6 C7 C9
